Paper: PMC6539240
Gene lists read by software from the paper's tables and supplementary files (Rummagene). Names were converted to human gene symbols, whatever the organism studied; row order is not kept.

Column: ijms-20-02283.nxml--Subfamily
Caption: a C-terminal α-helix. Typically, a given chemokine can bind to more than one receptor (**Table 1**)  Chemokines and their known receptors. Chemokine receptors, which belong to the superfamily of GPCRs, can bind to multiple chemokines, and certain chemokines can similarly bind to more than one receptor. Adapted from Zlotnik and Yoshie 2012 [65]Growth-related oncogene α (GROα)CXCR2CXCR3-BCXCR1/CXCR2CXCR3CXCR4CXCR5-CXCR6CXCR8I-309CCR2/CCR9/CCR11CCR1/CCR5/CCR9CCR1/CCR3/CCR4/CCR5CCR1/CCR2/CCR3CCR2/CCR3/CCR5CCR1/CCR5CCR1/CCR2/CCR5/CCR8CCR4CCR8CCR7CCR6CCR1CCR3CCR9CCR10Lymphotactin-αXCR1Fractalkine
Genes (39): CCL11, CCL13, CCL14, CCL15, CCL16, CCL17, CCL18, CCL19, CCL2, CCL20, CCL21, CCL22, CCL23, CCL24, CCL25, CCL26, CCL27, CCL28, CCL3, CCL4, CCL5, CCL7, CCL8, CXCL10, CXCL11, CXCL12, CXCL13, CXCL14, CXCL16, CXCL17, CXCL2, CXCL3, CXCL5, CXCL6, CXCL8, CXCL9, PF4, PPBP, XCL2

Column: ijms-20-02283.nxml--Synonyms
Genes (15): CCL1, CCR1, CCR10, CCR3, CCR4, CCR6, CCR7, CCR8, CCR9, CXCR2, CXCR3, CXCR4, CXCR5, CXCR6, XCR1
